Source: Rummagene, which extracts columns of genes from supplementary tables. Genes are given as human symbols even where the study used another organism, and not in the table's order.

Genes (6): GAPDH, IL10, IL18, IL2, IL6, TLR4
Column: main.nxml--Gene_name
Caption: **Table 2**  Target gene name, primer sequences, sizes of the amplification products, corresponding accession numbers, primer annealing temperature (Ta) and referenceβ-ActinGAPDHTLR-4IL-1βIL-2IL-18IL-6IFN-γIL-10iNOS

Paper: PMC10591014
